Paper: PMC9029312
Source: Rummagene, which extracts columns of genes from supplementary tables. Genes are given as human symbols even where the study used another organism, and not in the table's order.

Column: brainsci-12-00434.nxml--Gene_Name
Caption: 46; the 10 proteins with the highest number of interactions are listed in the **Table 2**  The top 10 proteins in the myelin PPI network that have the largest number of interactions (>24)YWHAZYWHAQHSP90AA1UBCLMNAHSPB1CALM2PRKCACALM1ATP4A
Genes (10): HSPB1 UBC ATP4A YWHAZ PRKCA LMNA HSP90AA1 CALM2 CALM1 YWHAQ
